Paper: PMC6812009
Source: Rummagene, which extracts columns of genes from supplementary tables. Genes are given as human symbols even where the study used another organism, and not in the table's order.

Column: main.nxml--Kinase
Genes (78): STK26, CLK2, BRSK2, PAK2, MARK3, DYRK1A, PKN2, BTK, MAPK8, PIM3, MAP3K11, PIM2, HIPK2, ERBB4, INSRR, MARK1, CHEK1, MAPK10, ZAP70, MAP2K1, MAPK9, TBK1, INSR, STK11, MELK, JAK2, RPS6KB1, RPS6KA1, NUAK1, RIPK2, MAPKAPK5, SRPK1, MAP3K5, BRSK1, SGK1, TTK, MARK4, MAPKAPK2, PDK1, DYRK3, RPS6KA5, PLK1, PKD1, GCK, HIPK3, HIPK1, MKNK1, MAPK3, PAK5, CHEK2, NEK6, STK3, PAK4, TEK, STK33, MAP2K6, YES1, CAMK1, MAPKAPK3, MARK2, MAPK1, CAMKK2, DAPK1, SYK, PIM1, MAP3K1, MAP2K2, IRAK4, RPS6KA3, MAP3K9, PTK6, KDR, MAPK15, PAK6, MKNK2, MINK1, CSK, DYRK2
